Paper: PMC12357224
Gene lists read by software from the paper's tables and supplementary files (Rummagene). Names were converted to human gene symbols, whatever the organism studied; row order is not kept.

Column: OPO-45-1389-s001.docx-0-
Genes (16): PSMD1 RPS13 RPS15 RPS16 RPS17 RPS18 RPS19 RPS20 RPS21 RPS23 RPS24 RPS25 RPS26 RPS27 RPS28 RPS5
